Gene lists read by software from the paper's tables and supplementary files (Rummagene). Names were converted to human gene symbols, whatever the organism studied; row order is not kept.

Genes (10): ABCG8 APOB CELSR2 HFE LDLR MYLIP NYNRIN PCSK9 SLC22A1 ST3GAL4
Column: DataSheet1.docx-0-Gene
Caption: Click here for additional data file

Paper: PMC9010053
